Paper: PMC9172594
Source: Rummagene, which extracts columns of genes from supplementary tables. Genes are given as human symbols even where the study used another organism, and not in the table's order.

Column: Table_1.docx-0-Gene
Caption: Click here for additional data file
Genes (29): AIM2, APP, BAX, BCL2, BDNF, CAT, CD36, CPLX1, CYP7A1, CYP8B1, FFAR3, GPX1, GRIA1, GRIN1, GSR, HCAR2, HMGCR, IL10, IL18, IL5, IL6, NLRP3, NR1H4, NSMF, PTPN6, SOD1, SOD2, SOD3, SREBF2

Column: Table_1.docx-2-Gene
Caption: Click here for additional data file
Genes (23): AIM2, APP, BAX, BCL2, CAT, CD36, CPLX1, CYP7A1, CYP8B1, FFAR3, GPX1, GRIN1, GSR, HCAR2, HMGCR, IL5, IL6, NLRP3, NR1H4, PTPN6, SOD1, SOD2, SOD3
